Source: Rummagene, which extracts columns of genes from supplementary tables. Genes are given as human symbols even where the study used another organism, and not in the table's order.

Genes (5): BAD, FGF22, HSP90AB1, MAPK1, PPP2R5B
Column: TMCB_43_2210030.pdf-5-Unnamed_1

Genes (8): AP2S1, CLCN6, GAB2, GNAI3, MYLK, PEBP1, PRKCH, PXN
Column: TMCB_43_2210030.pdf-5-HSP90AA1CDH1

Paper: PMC10348024
